Source: Rummagene, which extracts columns of genes from supplementary tables. Genes are given as human symbols even where the study used another organism, and not in the table's order.

Genes (10): GSTP1, CYP1A1, XPO1, CYP3A4, GPX1, TCEAL1, CYP1A2, SOD1, CYP1B1, GAPDH
Column: OMCL2015-217304.nxml--Primer
Caption: gene expression. Nontemplate controls were included for every experiment. Primer sequences are included in **Table 1**  Forward and reverse primers of genes used in qRT-PCRGAPDHCRM1CYP1A1CYP1A2CYP1B1CYP3A4SODGPX1GSTP1p21Survivinp53

Paper: PMC4397486
